Paper: PMC9153225
Gene lists read by software from the paper's tables and supplementary files (Rummagene). Names were converted to human gene symbols, whatever the organism studied; row order is not kept.

Column: 11030_2022_Article_10459.nxml--Sl_No; 11030_2022_Article_10459.nxml--Compounds
Caption: pharmacokinetic properties of the selected therapeutic agents. The amentoflavone derivatives such as D1, D2, D**3**  ADMET properties of amentoflavone derivativesD1D2D3D4D5D6D7D8D9D10
Genes (6): ACKR2, CENPX, DIO2, DIO3, MAB21L3, UBA7
